Paper: PMC6374915
Source: Rummagene, which extracts columns of genes from supplementary tables. Genes are given as human symbols even where the study used another organism, and not in the table's order.

Column: 12974_2019_Article_1413.nxml--Gene_symbol
Caption: detection of mRNA, cDNA was analyzed in duplicates of 25 μl reaction mixtures containing **1**  Primers used for qRT-PCRCASP1ReverseCASP3CASP4CASP5CASP8CASP9HPRT1
Genes (7): CASP1 CASP3 CASP4 CASP5 CASP8 CASP9 HPRT1
